Paper: PMC12037213
Gene lists read by software from the paper's tables and supplementary files (Rummagene). Names were converted to human gene symbols, whatever the organism studied; row order is not kept.

Column: v1.xml-Table_1-Protein_Name_1
Genes (23): CLCN7, HCN1, HCN2, HCN4, KCNJ12, KCNK13, KCNK3, KCNK5, KCNK6, KCNN3, KCNQ1, KCNT2, KCNV2, ORAI1, SLC8A1, STIM1, TRPC1, TRPC3, TRPM3, TRPM4, TRPM7, TRPV2, TRPV4

Column: v1.xml-Table_2-Protein_Name
Genes (26): ABCC8, ATP2C1, CACNA1S, CLCN1, CLCN2, CLCN3, CLCN6, CLCN7, HCN2, KCNB1, KCNH2, KCNJ12, KCNN2, KCNQ1, ORAI1, RYR2, SCN4A, SCN5A, SCN7A, SLC8A1, STIM1, TRPC3, TRPC4AP, TRPM4, TRPM7, TRPV4
